Paper: PMC7906947 (part 1 of 2)
Gene lists read by software from the paper's tables and supplementary files (Rummagene). Names were converted to human gene symbols, whatever the organism studied; row order is not kept.

Column: 262_2020_2727_MOESM2_ESM.xlsx-II_vs_I-Name
Caption: Supplementary file2 (XLSX 307 kb)
Genes (1232): CD160, ZFAT, EDIL3, FGD1, SI, FHOD3, SAA4, AMACR, GPRC5D, SLC38A11, CHODL, IL12RB2, FMNL2, CD209, TCEAL2, OR51A7, MYO7A, HNRNPCL3, OR4F29, SYNM, DSG1, OR2AG1, TRPC4, CSN2, TP53TG3B, TFAP2A, NBPF6, DLG5, PNLDC1, LDHC, CTSE, PLA2G4F, HOXB13, TMPRSS2, RXFP2, DNAJC6, ZAR1L, TAS2R3, RBFOX1, AGT, ESX1, SPATA4, FRG2C, PATL2, RPL36A-HNRNPH2, TMEM145, EPB41L2, AGR3, TMEM132B, FGF5, TRAT1, LY6G6D, TMC1, NUTM1, PTPN13, FABP1, CA4, UGT2A2, PCDHGA2, TEX50, SLC16A14, ADAM32, GAGE13, PARD6G, TCN1, SUGCT, KIR3DL1, VGLL3, GAD1, SCN1A, SBSPON, SSX5, NRG1, TBX3, NMNAT3, COX7B2, PCDHB5, OR52A1, TBC1D3C, NNMT, MINAR2, CSHL1, PALM3, SCAND3, ARMC12, GATD3, PANX3, RGPD1, PHLPP2, KCNU1, OR11A1, BAAT, NLRP9, MAGEB2, SPATA45, PLXNA4, MOGAT3, KRTAP29-1, PRSS48, KLK7, AKAP14, F2R, TBC1D3D, OR2L3, USP17L2, IFNE, MAEL, MS4A18, WDR87, ITK, ZSWIM1, NKX2-5, FGFR2, GABRP, MUCL3, PABPC5, MS4A5, MATCAP2, OR5L1, TP53TG3, TSHZ2, RNF113B, KRTAP6-1, GPR171, THSD7B, ADGRG7, JAKMIP2, ADH1A, NHLH2, TRPM3, RERGL, GPR151, OR2T3, COX7A1, OPRM1, SCGB2A1, SOX30, POU5F1, JUP, INPP4B, GJA8, FYB2, TFF2, UGT1A7, TPSD1, TCEA3, TTC24, USP17L25, GADD45G, TCEAL5, USP17L17, WFDC8, NPTXR, STXBP1, SRPX2, SCARA5, PTPN4, TDO2, GJB6, DTNA, SLCO1B3, MBD3L2B, CIMIP2C, DPT, TRPM8, ITIH5, TP53TG3C, EPHA3, CRTAC1, NBPF11, SEZ6L2, LRAT, RP1, DNASE2B, S100G, ADRA1B, SH2D1A, SLC30A8, POLR1E, OR7A10, PLA2G2A, H2BC5, PVRIG, CFAP77, GAL3ST1, KRT9, TLCD3B, NPY1R, ANKRD53, IL22, CCL5, OR51E1, ITM2A, NOMO3, PIF1, SPPL3, ATP5MGL, IZUMO2, KLHL32, SLC2A12, CD28, HPSE2, ALB, CABS1, PPP1R2C, CD3D, PCDHGB3, UMOD, CDK6, ZNF683, CKMT2, ZPBP2, KRTAP3-1, ITGA1, OR5F1, ITPRID1, ZFYVE28, FSTL5, MUC1, TGM6, KRTAP3-3, FAM220A, C22orf42, TNFRSF13B, SMR3A, OR2A1, KRTAP3-2, ACSM2A, SLC28A2, APOB, CLEC2D, CLTRN, GOLGA8F, HEPACAM, ZNF80, SULT6B1, FMO2, CAPN9, SYT14, SAA1, NGF, KLK8, ELOA2, KLRG1, PNLIPRP2, EVL, FOXI3, CILP, LRRC3B, SMR3B, MPL, PDCD1, KIAA1217, SPATA31A3, ENG, PIWIL3, OR2L8, IGLL5, IBSP, KLK1, CFHR2, TDRD1, TMEM25, ITPRIPL1, FAM86B2, AQP12B, SPATA31A7, SERHL2, C3, GJA1, VPS13A, WHRN, NRK, SRRM5, IFNA4, RORA, VTCN1, UBN2, FRMD1, OR2T10, PTPRCAP, NFIC, OR5D14, FAP, CAPN13, RBP1, ACRV1, CXCL5, PTGDR, EFNA5, OR51C1, ANKRD6, KRTAP5-7, PRAMEF9, RELN, TMEM44, TBC1D3, PARVA, LHX2, SLC5A12, AHSG, CSMD3, MPP7, VIL1, ADGRF5, SKAP1, PROKR2, MOG, APOA2, DUOXA1, WIPF3, ADCYAP1, TMEM82, PCDH19, OR51T1, DLK1, PEX5L, POSTN, SLC35G4, SLC28A3, LGALS7B, PLGLB2, HCN1, RFTN2, LY6G6F-LY6G6D, TLE2, ERVW-1, GRIA2, OR4F15, FASLG, CRTAM, JPH3, OR6A2, OR5M3, GZMA, SPATA31A5, HPCA, SLAIN1, PLEKHH2, CHST4, HLA-DQB1, KLRF1, CNTNAP3B, ANXA13, PIGR, CTCFL, CORIN, ARSJ, NMUR2, CALB2, MEOX1, HOPX, KLRD1, SCN3A, CYP4V2, BICDL1, GLB1L3, XDH, CST9, RUNX1T1, PRR15, USP17L30, CD96, HEATR9, PSG3, MAP2, KLRB1, ZNF880, KRTAP4-16, GARIN4, CXCL14, SOX2, CTAGE1, SULT1A2, KCNC3, OR2G2, HRNR, OXNAD1, ICOS, RASGEF1C, ABCG5, C7orf33, TRIM64C, XKR3, TAC3, DOC2A, TRIM49C, WDR31, DSC1, VNN2, SEMG2, CALN1, KRT36, POTEB3, DUOXA2, LCK, MT-ND6, CNTNAP3, PCP4L1, CFTR, SLC3A1, SYT10, LIN28B, NSG1, TRIM6-TRIM34, TMPRSS12, LY9, KIR2DL3, FLG, CMKLR2, HSPA6, TYR, ATP6V1G3, EFNA2, CLDN24, RASSF6, METTL21C, ZNF479, TERB1, LEMD1, MT1H, KCNJ16, PDZRN4, GSTT2, F9, BLID, DSPP, MUC21, CFAP69, GLI3, RTL4, DKK2, PRDM1, KCNK9, GPR158, IL5, AGTR1, TMEM232, MYH6, RHOXF2B, RGS22, BEND2, DIO2, NEFL, AADACL3, GALNT13, DUXB, PRKCH, FIGN, NLGN4X, IL17RE, OPN1LW, BHLHE22, CPA6, DNAAF1, SLC9B2, TAAR8, COBL, GABRA3, SEMA3D, OR13C2, CT45A3, FAM3B, LRRC4C, GH2, ELOVL4, C6orf118, OLIG3, ATP5MF-PTCD1, ZNF99, OR4D5, KRT25, OR4A15, MMP20, CLEC18B, SLC27A6, TIPE3, GOLGA6L22, NPW, AGR2, THBS4, PCDHA5, MYRIP, CNR1, NUTM2E, DNAJB1, REG4, UNC80, RNF133, OLFML3, MT-CO1, TMEM132C, ARMH4, TMEM255A, FGF12, IL37, OR7D4, PPP2R2B, USP17L26, ZNF70, NLRP10, CD247, GFPT2, JCAD, GZMK, RAET1L, B9D1, KLF12, JAKMIP1, PGR, SLC34A2, CALD1, GLCCI1, KRTAP5-11, CD24, HOXC13, SEC14L2, SHH, FLG2, DCC, MYCN, MIOX, VCX3A, C1QTNF2, DGKK, EIF3CL, GATA3, COL8A2, OR9G4, NR0B2, TPH2, PLIN1, ZNF728, H1-1, KLK12, GAGE1, SETBP1, GP5, FGF9, SPRR2A, NR1H4, GBP4, MRGPRX1, YBEY, NUGGC, OR8U3, H3-7, PRAMEF6, PRAMEF14, PRSS1, TM4SF4, BICDL2, GOLGA6A, TENM1, PMEL, RGPD4, USP17L22, NALF2, ADRB2, MBD3L2, CAMK4, AK7, F8, CEL, MOCOS, OR2W1, SCNN1B, KDELR3, TRA2A, RNF150, IFNG, KLHL4, LIMS3, GABRR3, ADAM30, CRB1, WNT10A, PI3, ATP1B4, NELL2, DUOX2, PAH, PAX3, STYK1, MUSK, RAPGEF4, RBM11, CXCR6, IL18RAP, DKK1, XCL2, PCDHB9, NEO1, P4HA2, ASIC2, PCDH11X, DDC, SAMD3, KCNAB1, CDH12, SCML4, TRDN, KIRREL1, SAA2, IL3, LMNTD1, TRIM9, SMPX, ATP8B2, PCDHA10, PAPPA2, ENC1, RETN, VWC2, MUC22, AMBN, CCL1, MFAP2, OR9G1, HMCN1, LIPF, FFAR4, TNFRSF11B, TRPV6, PCDHGA5, KCNV1, OR8H2, IFNA16, OR5P2, VHLL, OR4F21, SLC25A52, NUP210L, DLX6, SLC16A11, MYBL1, ITGBL1, KLRC4-KLRK1, FSHR, CIMAP1C, PRAMEF20, DENND2A, CEACAM7, TMEM215, TBX21, C6orf132, FOXF2, RYR2, DMBT1, HNRNPCL1, POTEI, OR6T1, HYAL1, TTR, JSRP1, AMOTL1, PRAMEF4, OR9K2, COL4A1, SIRAL2, GAS2L3, TXNDC2, COLEC10, MMP27, SLC35F4, NPSR1, SH2D4B, GOLGA6D, OR1D2, GYG2, VEGFC, KLRC1, PTHLH, HR, DCDC1, APOBEC3B, TCHH, C4B, NBPF10, GRIA3, MYF6, USP17L28, TSPAN5, GOLGA6L6, ASPN, SPANXN2, DEFB125, IL17F, H2AC14, SPANXD, ABCA13, GFRA2, CHGB, OR5M1, MXRA5, CPZ, TGM4, SLIT2, CHP2, TPPP, HYDIN, TRAM1L1, SLCO1A2, APCS, DYNLRB2, CECR2, SPON1, LRP2, AKR1C1, TRIM51G, POTEA, C6orf58, NOTUM, SHCBP1L, OR13C3, SOX6, GRXCR1, ANKRD62, NRXN1, USP2, OR8K5, KCNQ2, SACK1A, SLC39A5, ADAMTS2, PIH1D2, NFATC4, NLRC3, TEX13C, BDNF, LAG3, CCL18, DTHD1, UBASH3A, MRPS18C, ADIG, SPMIP6, AFAP1L2, LRRC63, TCP11X2, OR6K3, TANC1, SLC7A10, ART5, NCR1, DDR2, NANOGP8, PDGFRA, TRIM64B, OR5K2, STK17A, C9orf57, HTR2C, TOGARAM2, ACTRT1, ERICH3, LAMA3, ZMAT4, CTSW, HOXC6, CLDN11, FARP1, MAPT, NBPF14, RGS7, NKG7, CLEC9A, CCDC68, KLRC4, ATXN3L, KIF5C, RCAN2, OR2T12, ZNF630, TMEM184A, TTC16, FRZB, GSTA1, KRTAP2-4, NAV3, USP17L11, C1QB, ANO3, PTPRT, TGFBR3, GPR68, KIR2DS4, ADAMTS20, SERINC2, KRTAP13-2, HOATZ, COL5A2, HLA-DQA1, KRT6A, ST6GALNAC5, PGC, PPP1R3A, TP53TG5, HS6ST2, EDA2R, OR2M5, SLC16A6, RFXAP, DEFA4, RNASEL, TPSB2, OCA2, OR2D3, CACNA1B, HMCN2, FGF13, GNLY, LRRIQ1, SRPX, RBP2, PADI1, PLA2G12B, NEFM, DNAH12, SLC5A10, CSMD1, CHGA, SGPP2, RP1L1, ERVMER34-1, MDGA2, KCNK15, CA1, DUX4, CLXN, KIF7, YPEL1, HOXA10, CARNS1, ETS1, RTKN2, DNAAF6, CT47A12, NAV2, ABCD2, SIGLEC10, VSIG4, FBLN5, HGD, IKZF2, OR52N1, PABPC4L, CD8A, GLIPR1L2, GZMH, PCDHB15, CACNG2, ORM2, CAVIN1, S100A14, S1PR5, SLC26A7, KLHL14, TINAG, SLC6A15, SPATA17, USP17L24, TRPC3, OR2H2, OR2M2, KCNH5, SPDEF, OR7G1, SYNPR, APOL5, KCNA1, LRRC71, REG1B, RDM1, SLC40A1, CFHR1, G6PC1, GAGE2E, COMP, SIX1, SNTG1, GPR15LG, GREB1, FOXD4L4, ABRAXAS2, GOLGA8Q, CYLC1, S100A7, PRSS22, KCNIP4, AKR1B10, HYOU1, XKR5, CFHR4, REN, CASTOR2, VCAM1, SLC38A4, PLAAT3, CD3E, JCHAIN, FCRL3, MAGEA10, SCART1, RBM20, TRIM49D2, NPY5R, EPX, SLC39A2, NLRP14, TBC1D3L, PAPPA, HSPA1A, CXCL10, SPINK4, IZUMO3, ABCA10, LPA, OR2Y1, PTGES3L-AARSD1, ACE2, RFX6, TCP11, UGT2A1, USP17L15, KDM4A, ACOX2, ERBB2, TAF1L, NLRP8, SPMIP3, LAMA2, OR11H6, DACH2, ZFP62, RBP3, REP15, FXYD7, MALRD1, KIR2DL1, RASIP1, NOTO, NTMT2, TRPC5, FAM81B, ZNF709, MS4A12, C2, ADAMTS3, FLRT2, CCDC121, GJC3, C12orf71, AQP3, TP53TG3D, MSLN, SLC27A5, RPS26, RADX, MTUS2, LRTM3, DEFA6, FNDC11, OR4F16, RGN, DEFA5, ANKUB1, HSPA1B, PEG10, MS4A8, EOMES, OR4K13, DGKB, MALL, GOT1L1, PON1, CHRNA4, H2BC15, PRICKLE4, PARP15, FAM133A, ADH7, OR6Y1, TNN, NR2F2, NUTM2B, MYH1, CSNK1A1L, GZMB, RPS27, HMGB3, GUCA2A, ITSN1, TRPA1, SGCE, DUSP2, DCAF8L1, MYO3A, PLXDC1, CLEC14A, CARMIL2, MT1M, CD3G, ZAP70, RAB6C, PDGFD, TCEAL6, HSD3B2, NPIPB8, CA9, OPN1MW, PGA3, IGSF1, CDH6, TSPAN18, F13B, TC2N, CARTPT, PCSK1, POTEB2, EPYC, OR5H15, DNALI1, PDIA2, C1orf21, LIPI, OR5T3, OR2T8, RIMBP3, NLRP7, HTR1F, NDST4, ZNF365, CD2, C4A, APBA2, H1-7, CNTNAP3C, LARGE2, ENPP7, ZNF682, TRIM43, BHMT2, PRR36, TEX15, LPIN1, DRAXIN, ESRRG, POM121L2, ASIC5, FAM174B, URGCP-MRPS24, RFPL4A, KIR3DL3, PPP1R10, EDDM3B, INSL5, LRRC66, HS3ST4, UCP2, CTNND2, SLC2A2, THEMIS, SPMIP11, R3HDML, PCDHGA6, BTNL3, TRIM61, SIGLEC14, GRIN2D, BRS3, DNAH8, IL17RD, TET1, HCRTR2, ESRRB, KIAA1549L, PRSS2, CCR10, STC2, GP1BB, CXCL11, GSTM1, PAX6, MORN3, RASGRP1, LRRD1, DOK4, ETNPPL, PLPPR4, KIR2DL4, AGTR2, OR12D3, KLRC2, TAS2R20, SLC10A5, MMP13, TEX11, C12orf75, IGF2, OPTN, PPM1E, HAO1, OR2M7, RNF186, ZNF730, PADI3, BMP4, ADAMDEC1, MC2R, SLC26A9, RPGRIP1L, PGLYRP2, RGPD5, PYHIN1, SNRPE, NOX3, GRIN2A, SLC45A2, TM4SF20, OR4D1, SAA2-SAA4, GAGE10, COL2A1, PPP2R2C, IL24, KRTAP5-5, RNF43, KLRK1, PRAC1, OR2AP1, TRIML1, SLC7A9, SOS2, TP63, SNTN, CASP14, CLMP, OR5H2, SIDT1, ITGAD, HSPA2, ST8SIA2, ADAMTS8, USP17L4, OR51E2, SHISA9, ASB4, TXNIP, UGT2B15, GYPA, LGI1, TMPRSS7, CT45A10, SLA2, ALDH3A1, C12orf57, MYOM3, SYTL2, GPR33, ERICH5, H4C12, OR10Z1, FCRL6, GOLGA6C, RAD51AP2, GPD1, SYNE2, GGT6, MNS1, ZNF280A, GCSH, PDLIM3, AR, SERPINB3, IGF1, TENM3, OR4P4, C10orf90, INTS2, KIR3DL2, ARL13A, KCNQ5, GDF15, RNASE13, BRINP2, DNAH6, CT45A6, FAM161B, FGFBP2, PRF1, ID1, FOXD4L3, OR4F3, CRNN, FAT3, PCDHB2, DEFA1B, STC1, F11, BRINP3, ECSCR, OR1N2, TIGIT, GZMM, FOXD1, FAM47C, KCNT2, PRKCQ, KRTAP16-1, GNG11, RAET1G, ZG16, KRT4, ANKRD18B, MUCL1, KLRC3, CRH, FAM227B, CD27, PKHD1, ADGB, PACSIN3, OR4D11, DSC3, TSBP1, TRIM67, XCL1, SEMA3E, DPP4, VCX, TAS2R10

Column: 262_2020_2727_MOESM2_ESM.xlsx-IV_vs_I-Name
Caption: Supplementary file2 (XLSX 307 kb)
Genes (1124): MACROD2, PRSS2, GAGE13, OCIAD2, ZPLD1, NEFM, ZNF90, TMEM54, GAGE2A, EFCAB6, LILRB5, USP50, HAO1, GPX2, PRAMEF6, TBC1D3G, AFP, C4BPA, FUT2, SDC1, GPR34, CRLS1, PLS3, OR2A12, CPNE4, PSAT1, IL40, IFNG, MAGEA2B, SYNE1, SBSPON, PTCH1, FOLR1, DISP1, TMEM200A, MME, OGDHL, MUC20, EGFL6, DIXDC1, FGFR4, JPH1, PGA3, LGALS4, RNF148, CXCL14, NKX2-1, RAB6D, OR4F21, SHD, PCDH11X, OR1A2, CDH3, SERPINB10, PLA2G12B, CCL20, IL3RA, PRSS8, TSPAN15, INHBA, KDF1, TC2N, CRYBA4, FBXO39, GOLGA6D, PIGR, IP6K3, DMPK, ENAH, PLXDC1, AXDND1, ABHD17C, IRGM, STON1-GTF2A1L, DEFB1, SLCO1B3, RTN4RL2, PLCB4, UBD, PPIAL4G, DIAPH3, SULT1C4, CACNG8, MINK1, PLA2R1, FBP2, DAB2IP, ITGB4, HLA-DQB2, PCDHA10, TRAPPC6B, SYTL5, GGT5, OR2L8, HOXB5, TNFRSF10C, UBE2L5, CLDN2, HMGB2, PARVA, ANKRD18A, TG, SALL3, PPP1R14D, SLFN5, RGMB, BTC, C1QTNF12, FARP1, GABRE, SHROOM3, C2CD4B, DSP, NME5, TRIP13, SIRAL2, SPINK1, MAMSTR, HSFX2, SPIRE2, PGC, MKRN2OS, PCDHB14, MT-ND6, TMEM109, STAP2, H2AC8, KERA, C6orf132, IFIT2, GJA8, EPS8L2, GBP1, IRF6, MARCKSL1, CHGB, IL22, TSPAN1, SLC1A3, OPN1LW, ABCC9, FOLR2, CCL18, KLHL10, CNNM4, DPYSL3, CCL22, MYL3, KRT16, MANSC1, SLC7A11, KCNAB1, TLE2, AGRP, IL1B, KCNN2, AKR7A3, KCNC3, RNASE1, IL1R2, RIMBP3, ALOX5AP, GJB6, TMC5, MYO18B, DNAH7, MRAP2, CLIC5, TP53TG3E, RP1L1, GSTM1, MYO6, OR7D2, DMD, NKIRAS2, ST6GALNAC1, CAPN8, SMIM32, ST6GALNAC3, TMEM125, KCNMA1, TMEM158, XPNPEP2, FAT1, KIF4A, GNG13, AZGP1, TBC1D24, GPER1, NOL7, RNASEH2C, LRP8, IFNA21, HSPB8, GAD1, NOS2, FHL2, IGSF21, FOLR3, A1CF, SH2D3A, PTPRM, DEPP1, MT-ND4, SLC9A3, ANK1, BCL2L1, DLG3, LIN7A, MAGEA10, MISP, CHDH, TRIB3, NPAS2, MAPKAPK2, CKMT1A, OR5P2, EBI3, KLK11, ITLN2, IFIT3, PHEX, GUCY1A1, ZNF729, NTF3, CLRN3, SYCP2, INMT, PNMA5, GCA, MTUS1, NUDT16, UBXN2B, GATA6, RNF20, NGEF, ITGA2, REP15, PLPP2, CEACAM6, GOLGA6C, NCKAP5, DMP1, NFIX, CTNNA2, DACT1, ANO1, CRYBB3, BMX, IL1RN, GPR143, VGLL3, PTPRK, COMP, COL7A1, ACMSD, CYP26A1, R3HDML, SCN2A, OSR2, HTRA4, PARD3B, PTGDR2, CXCL11, PBX4, ANGPTL4, RFPL4AL1, MEGF11, LRRC8E, OR4S1, OR6C65, HSD17B3, WARS1, TXLNB, SAP30, TSPAN6, STK33, WFDC9, VPS29, PPME1, DCC, KRT4, PLEKHA6, NCR3LG1, MGAM, PSD3, IL6, VCX, SLC25A52, LPO, SH3BGRL2, TREH, OR2T27, GLB1L2, ADCY6, SPATA4, OR2G2, CXCL3, OR10A6, REG3G, FAM3D, TMEM40, SHROOM4, ZNF705G, OR5V1, PLEKHS1, CXCL2, CIMAP3, CCNB1, KCNJ5, SATB2, DYSF, DSCAM, NOTUM, LIMD1, PCDHGB1, FAM25G, NKD2, PRPH2, C9orf43, CCDC80, PALM2AKAP2, GDF3, SLC38A5, KIF14, XAGE1B, CCL8, SORCS1, TNFAIP2, PRSS23, CCL3, WIF1, CARD10, ATP9A, SPRR1A, CFAP44, MT-CO1, PRAC1, SERPINB4, TRIM2, ANKUB1, B4GALNT3, CTAGE4, PRR20A, NAPA, SACK1D, PCDHB9, TBC1D3F, TSPAN13, HGFAC, PI3, FOXA3, CEL, PRAMEF15, SRRM5, POU5F1B, AGRN, SH2D4A, F2R, DEFA4, SOX4, OR5H15, TM4SF4, CCN1, USH1C, FAM227A, ADGRF4, MST1R, MPP4, LIPG, OR2M4, NXF3, DPT, DNAJC22, BATF2, SLC12A2, MUC15, SLC29A2, TRABD2A, LRRC49, TRIM49D1, ZNF705A, TGM3, PCDHB3, PGLYRP4, ZNF711, GMDS, S100A8, OLR1, MID1, SLC25A47, SPACA3, FAAH2, FST, TSPAN12, NLRP11, GGT6, CBLC, NOXO1, SNRPE, KRT6B, ARHGEF28, FZD5, PCDHB5, RBP2, PDGFA, THBD, GALNT18, CCL4, BAIAP2L1, CSN2, USP17L20, CD302, CHPT1, FANCD2OS, IFITM1, DUOXA2, PLA1A, MUC4, IFI27, NRN1, EYA2, GPR158, PCDH11Y, ELF3, GJB4, RXFP4, DYNLT5, MAGEA3, CALR3, HGD, CCR7, GOLGA8S, HLA-DQA2, REPIN1, DMBT1, CD163, MYBL2, TUSC3, TRIM15, B3GNT3, S100A12, ATP8B1, MYO5B, RETNLB, BCL2L15, KLHL13, MYORG, RSAD2, IL32, CFB, GPR151, C1QC, C4A, FANK1, NOX1, P3H4, LGR6, KIR2DL4, PRDM5, HEATR4, CYP19A1, RAPGEF5, LCN2, HOXB9, ADH6, EPHA3, FUT3, CAPN9, ZNF492, ESRP1, SACK1B, AMELX, CDO1, HPX, DOCK6, THY1, XKR5, PPP1R3C, KRTAP4-5, AKT1S1, GBP4, RHOV, ZNF215, OR9G4, CFAP298-TCP10L, ERVK3-1, HSPB6, ACTC1, KCTD14, THSD4, SH3RF2, SLC39A2, NDUFB6, ATP10B, APOC1, CTSV, KRT15, STAT4, PLA2G4C, FCGR3A, OCLN, ZSCAN1, MMP10, OR11H2, UGT2B10, CYP2B6, MAGEA2, SYT13, PKP3, CBX2, PCDHB10, STXBP5L, CCND2, SLC14A1, CAMP, TRIM31, CCL3L1, MUCL1, IRX2, MAS1L, KIF25, LAMA4, HOXB8, RXRG, ACSL6, GJB7, TBC1D8B, LRRC7, EGFR, C2CD4A, EMP1, SLC6A2, ATP5PF, FHDC1, CKMT2, LRRC31, CSAG3, LHFPL3, ENTHD1, MAMDC2, PTPN3, NFIB, PLEKHG1, CHRNA2, CYP4F2, SDC4, ZSWIM5, SPATA31A3, F2, KRTAP5-1, MYL2, CAPN5, FLT1, TNNI1, OR2G3, ITGA6, FBXO15, MAL2, RAI2, SLC38A11, UGT2A2, PRAMEF10, FCN3, HS6ST2, ITGB6, DAAM2, DUSP4, OR5AU1, TCTN2, SELENBP1, SLC6A14, MYRIP, GAGE12H, HS3ST3B1, CALN1, COL2A1, ZNF695, ACP7, ALDOB, OCSTAMP, MTNR1A, FAM186B, NOMO3, TFF2, NAALAD2, TACC2, SULT1A1, CSAG2, GLIS3, LSR, APOA2, RSRP1, EAF2, NAIP, GNA11, CTAGE8, ADAMTS12, CCDC89, ERVV-1, ETV4, TUBB8, PPIF, CST1, CCNO, PITX2, ZFP41, KCNJ6, DRC12, XAGE2, SCARA3, FBXL2, CAPN13, PAPPA2, SLC41A1, MINDY4, SMPX, PTH1R, C6orf58, TBCA, ERBB3, LILRA4, FMOD, LYVE1, TDRD1, SLC6A20, ASCL2, SPINK2, CYP39A1, PTGDR, MITD1, EPHB2, CLHC1, ID1, PPIAL4E, TDRD10, C4BPB, ILDR1, MAP3K15, YBEY, ARSI, IGF2, S100A2, PITX1, PRR20B, LUZP2, TMEM177, UGT1A8, HEPACAM2, CHGA, KRTAP12-2, FERMT1, SERPINA6, TDRP, MECOM, IL17RE, LRIG3, OR5B17, POFUT1, POLD2, PPIAL4H, F11, FSTL1, ASS1, AGT, LRIG1, F5, CYP4F12, OTC, FOXD4L3, ERICH2, PPBP, LAD1, ACE2, CDH1, SFRP4, NPIPB4, MNS1, CNTN3, C1orf210, FGF18, DLG5, ZNF556, RBP4, SMR3A, CFAP57, SHBG, CFAP58, TNIP3, ACOD1, HNRNPCL3, MFGE8, KCNC1, KNG1, GDNF, PRR15L, ZNF703, MYO5C, SYT1, CKMT1B, TMEM156, SLC1A2, PLTP, LGALS3BP, SVEP1, MAGEA6, U2AF1, NRXN1, TEK, CERKL, FBLIM1, SNRPD3, C4B, IGFBP7, CDKN1A, CALD1, ULBP1, TOMM34, OCA2, IZUMO2, C18orf63, ITLN1, PODXL2, CMTM8, CHD5, FRMD1, OR2A2, NR2E1, IL17F, AMBN, CD24, GRAPL, CDHR1, CEP170B, TBC1D3C, TNFSF15, HSD11B2, PRR36, CXCL1, CDCA8, MLF2, PARD3, CA4, AHSG, FUT6, TLL1, KCNJ12, RHPN2, STAR, SRPX2, LYPD6, TUBB2B, GCNT3, PYY, OR1G1, SYNE4, GHRH, NRG1, CCDC112, KLK10, PDLIM1, IL4, EPB42, PTP4A3, MBD3L2B, SST, VCX3B, IDO1, MEPE, GAL3ST1, RNF183, HEY1, ACAP1, GLDC, PERP, CORIN, TMPRSS4, TNNC1, TMEM98, CELA2B, PRAMEF25, RAB25, MMP1, ADGRG7, MPL, OR5AR1, SERPINA11, CXCL5, LGALS7B, KRT81, MT-CO2, SAA2-SAA4, UQCRB, S100A4, HAPLN3, EPB41L4A, CDC42EP5, POLR3G, HEPH, CTTN, CD40, PDZK1IP1, SLC44A4, USP17L7, MYO7A, NLRP14, DUSP5, ZNF177, FAM161B, OR52R1, PLA2G1B, SLC45A2, ULBP2, GK2, H1-10, CGB2, NIPA1, HPCA, CNN3, KLK6, SHC2, DUOXA1, ATP5MGL, ADGRF1, ACSS3, TPX2, LGALS9C, TPM1, ZNF580, LRRN1, XDH, TSPAN2, CDS1, FHIP1A, PLAC1, C22orf15, RASSF10, VSIG1, USP18, BNIP5, NPIPB3, PGAM4, TMEM184A, ADORA2A, H2AC7, BICDL2, SI, ZNF415, KLHL7, TCIM, PROKR2, SAA4, LINGO2, HACD4, SLC22A3, TSBP1, SDR42E1, HSPD1, TNNC2, LRATD2, CXCL17, MT-ND2, CA1, NR1I2, KLRB1, GCKR, FANCC, SCO2, ETNK2, AP1M2, BRD10, CXCL9, KRT6C, SULT1B1, MAPK13, GYG2, GBP5, RIPOR2, SPRR1B, CDC42EP2, MSX1, FABP4, LBP, GPR75, BRINP3, SYT2, ALOX15B, MMP19, TMEM35B, LHFPL7, RBMY1D, FRMD4A, IL1A, OR4N2, ABCA8, SLC5A1, MAP7, PLG, CDY2A, H2AC18, CXCL13, TCP11, CDX1, DSG2, ADAMTS3, TAS2R38, TRIM51G, SRGAP1, ATP2C2, DDC, AGTR1, RNF186, TAF1D, SYTL4, PPP1R17, IER3IP1, MMP3, PRL, KRT40, ANKRD55, OR2L3, PRSS1, FRZB, GSTA1, RPL10L, CPA6, ATP1B1, TRAF1, MYF5, CD200, CLEC9A, ENC1, CLTRN, PRSS21, GPR84, HCAR2, PCDHB15, TTC39A, CSF3, MAOA, LAMP3, HMCN2, RPE65, PROK2, SERPING1, HIP1R, CPE, TPTE2, DRC11, PDCD1LG2, FGGY, CSAG1, USP17L15, HAS2, BCL2L14, ARHGEF35, DRP2, CD83, AOC1, CES2, TBC1D3I, CREB3L1, VDAC1, SAA1, MAP2, TMIGD3, IL23A, DNAJC12, SLC14A2, TMEM132C, TMEM238, GTF2A2, YBX2, SEC61A2, SLPI, SORL1, VIL1, MUC7, TLCD1, CLDN12, KANK1, SMIM35, OR51E2, KRTAP2-3, RAB40A, SLC2A7, CBLIF, OVOL1, IER3, CNDP1, ITGA8, OR1E2, LRATD1, EDN1, PECR, AMIGO3, MC2R, OR1Q1, TJP3, ARFGEF3, DYDC1, TAS2R46, LIPH, PTGES3L, XKRX, MOGAT3, PKIG, MAGEA12, CLDN7, ESX1, S100A9, CDCA2, BMP3, S100A7, HLA-DQB1, HR, PYCR1, POU5F1, POF1B, GRINA, IFNA1, CDX2, THRB, CHST9, MUC13, PRR20C, SLAMF1, ARHGAP8, ZDHHC9, MARVELD3, NDUFB3, LIPC, ASIC2, TRIP10, CYP2C18, FAXC, TMEM252, MRPS18C, CYP27B1, SOX9, SEMG2, ERBB2, OR2D2, VSIG4, MTHFS, RHCG, SEMG1, SCN1A, SLC2A12, OR8B2, TCN1, GABRA3, CYP4X1, ZNF230, AEBP1, CEACAM5, KIF3B, PBK, PAGE5, ETV7, EEIG1, DNAH3, ENTPD8, DDT, CADPS2, FEZ1, SLC2A4, NCKAP1, CAMSAP3, DHDH, STAT1, EHF, PPP1R1B, FLVCR1, LAMA3, IQANK1, PRR20D, GJB1, SSUH2, UGT1A9, DUOX2, CFC1, GSTT2, VWA2, SHC3, WEE1, LAG3, CT45A10, PRR15, CXCL10, GUCY2C, RPTN, CMKLR2, FLG, GIPC1, ANO9, CHST4, SPMIP10, GNG12, HBD, NFASC, TBC1D4, HDGF, TNF, RGS16, MYL4, CDHR5, RNF43, GSDMB, SH3D19, FOXA1, ADAM23, MARVELD2, EBF1, TNXB, MREG, HLCS, SAA2, FMN1, CCDC190, LURAP1L, F9, ODAPH, ANXA10

Column: 262_2020_2727_MOESM2_ESM.xlsx-IV_vs_II-Name
Caption: Supplementary file2 (XLSX 307 kb)
Genes (1436): SHISA9, CXCL2, SH3D19, GABRA3, UGT8, CLEC2D, BMP10, RNF180, ITGA6, HBB, C1QB, RHCG, KDF1, GCNT3, KRTAP13-2, ZNF215, FAM227A, REG3A, GZMA, MUC6, CYP2C18, CLDN11, TRA2A, NFATC4, LY75, ZAP70, OR1L4, KLRC2, TM4SF5, RSPH10B2, TP53TG3D, CD3G, ORM2, CSAG1, KRTAP2-3, CT45A3, ABHD14A-ACY1, UGT2A1, CLRN3, KCNK9, MAP3K15, TAS2R3, TUSC3, OR4F3, APOC1, KIR3DL1, REN, SLC14A2, RIMKLA, DIO2, KLK1, TCP11X1, FGF9, GSDMB, PADI1, ZCCHC13, CCDC190, PRAMEF15, ANKEF1, FAM227B, TCN1, CRNN, H2AC7, MYO6, DNAAF1, FXYD7, TRPM5, DUSP5, KCNK1, PRDM1, OR51V1, NR1I2, MYC, KLRF1, AFAP1L2, CTAGE4, CHRDL1, RSPO3, CTAGE1, FLVCR1, ARHGEF35, PCDH11X, CCL5, RGS7, AMOTL1, SAMD7, ETV4, C1QC, CHD5, CCL8, PLPP2, CD2, AKR7A3, RFWD3, SERTM1, PMEPA1, UNC5C, MTUS2, AEBP1, SLC12A2, FLG2, HOXB8, SMR3B, GDF15, CLEC4E, FAM174B, TINCR, MDGA1, KRTAP5-11, CSMD1, GAGE10, ADH6, FNDC1, TRPV6, SAA1, OPN1LW, HSPA4L, ZNF728, SNRPN, KERA, NUDT11, ZNF630, TRAT1, FCRL6, AMOT, TBC1D3G, CD160, CSNK1A1L, KRT16, ZNF750, GZMH, CD226, VSIG4, ENTHD1, TPSD1, HNRNPCL3, ITGA9, TEX47, SPAG11B, GOLGA6C, CBLIF, PPIAL4G, CORIN, C12orf75, OR8H2, C17orf67, TRAF5, FCN3, JAKMIP2, DNAH3, BLID, CDH12, ZNF70, GABRA2, TUBB8, LCN15, PMEL, CPNE5, ANXA13, SLC6A20, SLC35E3, TXNDC2, CCNP, GRXCR1, IFNA4, PABPC4L, MRAP2, OR5B2, DMD, OR2A2, INPP4B, CFAP44, HMCN1, CRYBA4, SLC6A15, SGPP2, KBTBD12, MAGEB5, MAEL, SULT1A1, C1orf162, CD28, OR1N2, IGSF21, TRABD2B, SIDT1, KRT36, PCDHGA5, LIPC, TMEM98, CLEC14A, THSD4, TSPAN18, MEDAG, ZFAT, KIF4B, ZNF695, KLK6, PTHLH, SLC60A1, PYCR1, MSLN, OR2T10, ERVW-1, XKR3, CA1, DSC2, HOXA11, AADAC, LGALS13, AXDND1, PLS3, TBC1D3D, NHLH2, KIR2DS4, STYK1, CXorf58, PGA3, TRPA1, PRR20B, THBS1, CACNA1B, ONECUT2, IBSP, KCNK15, SRGAP2B, MAK, ACOX2, PF4, CYP21A2, USP17L17, CCT8L2, SULT1B1, TSHZ2, CFHR2, KANK4, PYY, SLC38A5, MYH2, SLC41A1, H2BC5, GLIPR1L2, SGCZ, CA9, FOXA1, OR51T1, PPP1R2C, TYR, UGT1A7, LRAT, PDK4, FGF13, SLC5A12, CFAP74, CXCR1, GAGE1, VPREB3, SHD, GAS2L3, MS4A18, TRIML1, KRT222, MT1H, TTR, PDILT, MAGEA2B, TNF, SHBG, RPL36A-HNRNPH2, DSPP, ZNF99, GOLGA6L10, CD8A, GRAPL, TC2N, KLRC3, PDZK1IP1, CFAP47, IZUMO3, NAV3, COG5, AMY1A, MMP19, LIN28B, THEMIS, PABPC5, IGF2, SPACA3, VTCN1, GLIS3, PHLPP2, OLIG3, SELE, C10orf120, COL5A2, RBP1, TMPRSS11F, ADAM32, USP17L22, VCX3A, MYH6, GAGE2A, LAG3, TACC2, ITSN1, UNC80, ST3GAL4, SCN10A, CT47A12, SEMA3E, TRIM49C, GADD45G, FMO2, PNLDC1, SLC3A1, VHLL, TET1, OR6T1, GOLGA6A, IL22RA1, ACKR4, RASGRP1, TGM4, CASTOR2, SRGAP1, WDR93, FOXD1, CD27, CD5, RAPGEF4, LRRC36, PDGFA, OR6C75, ZIM3, IL18, SERPINA6, UAP1, CCL4L2, KLK10, EPHX3, CFB, OR10J5, FABP4, DSG3, LAD1, FLG, ANKUB1, OR2T12, KCNA1, RAET1G, CNTN6, EDIL3, SCN4A, HSPA6, TDO2, GPR34, ABLIM2, ACTRT1, NCF1, PRR20C, EPB41L4A, HTRA4, XKRX, EPHA4, FUT2, OR2AG1, DNAJC22, ATP1B1, ERVV-1, GALNT5, SYNE4, C1orf226, NLRP7, AMY2A, MAL2, FAM3B, UGGT1, MKRN3, MT1M, FOXD4L3, ANKS1B, MEPE, CACNG2, RBMXL3, KRT6C, HSPA1A, KIR2DL1, ARHGEF28, SSUH2, FABP5, BFSP1, PEX5L, GNLY, NALF2, LPA, USP17L27, PSAT1, PRELID3A, SLC25A53, DSG1, APCS, IFI27, POTEB2, ANOS1, KLK13, ITGA1, LCT, PHACTR3, RAET1L, TOPAZ1, SHOX2, RNASE13, OR11H2, IRGM, ST6GALNAC1, GFRA2, PRKCQ, ZPLD1, CYP19A1, AK1, LIPI, DEFB4A, ZG16, GOT1L1, SPATA31A5, KRT80, CCND2, APBA2, OPN1MW, PRAMEF2, HMBOX1, CCL4, ECHDC3, CDKN1A, MYOM3, TNFRSF11B, HYDIN, JPH1, TDRD10, DLK1, ZNF729, SLC7A9, SMPD3, IFNE, FAT1, NOX3, ETNPPL, MYL4, CXCR6, TP53AIP1, MAP1B, BEND2, OR5T3, DAAM2, RCL1, ZFYVE28, KRT26, OR7D4, ALDH3A1, ITIH6, CLIC3, ART5, RCAN2, FBLN5, PAGE3, GUCY2C, EDNRB, PAH, SLC34A3, AMELX, GSTT2B, S100A16, NKG7, KDELR3, MOCS1, KRT81, SIGLEC14, UNC5D, MSX1, SLC22A9, RGMB, CRTAC1, GUCY1A1, PBK, CCDC80, FST, SHC3, ITGB5, RHOV, AKR1B10, NDFIP2, PLEKHH2, DUOX2, S100A12, TMEM40, CDH17, PTGDS, SLA2, TPST1, ADAMTS4, OR7G1, ERBB4, SLAIN1, PRR20A, STOML3, GLB1L2, OR5AU1, APOBEC3B, ADRA1B, PATJ, MLLT3, LHFPL7, JCHAIN, SOX9, KRT5, DRAXIN, C14orf39, AKAP4, IL5, ITLN1, KRTAP4-16, OXNAD1, SH2D4B, CHST9, SEMG1, RLN2, ZNF365, KIR2DL4, FRMPD4, NDST4, CSF2, TIAM1, THRB, ARMC3, KLRG1, WFDC8, ATP8B1, XPNPEP2, FOXD4L4, TEKT3, THSD7B, PRF1, TRAM1L1, CD247, LY9, ERVMER34-1, SLFN5, ABCG5, KIR3DL2, FABP1, OR2W1, FAM220A, SBSPON, TMC5, USP17L28, PPP1R1B, PARD6B, IFNG, LILRB5, DUX4, MYBL1, TRIM64C, FAM186B, ADAM23, DLX4, MMP10, IL3, GZMB, KLRK1, SLC28A3, RPE65, NRG4, ADAM20, FIGN, SCN2A, MBD3L2, HEATR9, SPON1, PNLIPRP3, NPW, SH2D1A, MYL3, CD163, OR14I1, SLC34A2, UBASH3A, PARD6G, ZMAT4, GARIN4, JSRP1, RAI2, CST9, SLC4A11, ANKRD6, SPANXD, USP17L4, SLC2A2, USP50, KLRC4, TLCD3B, HYAL1, OR5K1, PRR20E, CYP2B6, CLDN2, NLRP10, USP17L20, PRAMEF5, SH2D2A, TRIM64B, SLC16A2, OBSCN, TGM6, SLC16A6, METTL21C, OR13G1, ELF3, SLC25A41, PRSS2, KRT23, POTEA, NECTIN3, PDLIM1, ZNF599, LPO, ADCYAP1, ART3, VCAM1, GDF3, UGT1A8, OR5L1, TEX13C, USP17L26, SPATA31G1, C12orf71, LRRD1, PIM3, SLC26A9, PPP2R2B, GATD3, GSTO2, BCL2L14, RTKN2, CDCA4, ACOD1, NTMT2, ZNF492, MUCL1, PRAC1, CAPN8, NANOGP8, SACK1A, NPVF, MAGEA3, HOXB5, CSAG2, KRTAP6-1, OCLN, MUSK, GOLGA6B, ZBTB16, TJP1, B9D1, TCEA3, SRPX, TP53TG3B, BRINP2, ADIG, PLAC1, SPIRE2, CALB2, TBCK, FJX1, TOM1L1, TEKT4, AGBL1, EPX, APOB, PERP, RP1L1, TXNDC5, BRS3, DEFA5, KCNU1, FHIP1A, PDGFD, LTBP1, VPS13A, OPTN, ASB5, NR1H4, KRTAP16-1, KDM4A, TNIP3, PRSS48, TRPM3, WNT4, FOXC1, KDR, LURAP1L, IL12RB2, SDR16C5, EFNA5, NAP1L3, DACH2, PDHA2, ITIH5, NSG1, ALDH1L1, LIMS3, ADGRF1, USP17L11, POU5F1B, TRPM8, RADX, SULT1A2, FGFBP2, PITX1, PCDHB2, NXPE2, TEX54, CLRN2, VSX1, MLF1, GAD1, OR5AC2, SLC39A5, ATP5MF-PTCD1, TLR5, DNAAF6, SLC7A5, CEACAM6, ADGRF5, SIGLEC10, KRTAP5-5, COBL, CDC25C, OR4D1, CDH6, DYSF, MATK, BCL11B, MS4A12, PPIF, UBE2L5, OR14A16, GPD1, MIS18BP1, AKT1S1, TCEAL6, GHRL, CTSE, BTBD6, P3H4, GOLGA6L6, CYP4X1, ZFP37, KLHL10, SOX30, OR4C12, POLR1E, PRAMEF4, TENM2, GOLGA6L22, GCKR, HSPA1B, KIAA1549L, SPMIP3, OLFM4, VWC2, TMEM215, PCDH19, LGI1, OR6K2, LTK, MEOX1, MUC1, ATP9A, MYORG, LRRK2, MMP27, FEZ1, BMX, LRRC32, OR5M10, DUOXA2, OLFML3, PCSK1, CPB1, VSTM1, PCDHB14, SEC14L2, PDLIM3, EHF, FANCD2OS, CCDC110, FMN1, IL1R2, LPIN1, CCIN, FLRT2, PEG10, SLC27A5, AGR3, GZMK, CYP26A1, OR2D3, LRRC71, F8, PIERCE2, SMC1B, IL6, ZNF479, FAM124A, GJC3, MAGEA12, KLF12, GABRE, CARTPT, ZIC2, SLC22A3, MYOZ2, GCGR, TMEM125, PLCXD2, DNAH6, WFDC9, C1QTNF2, SSX5, MECOM, NME5, B3GALT2, C18orf63, MMP3, CCDC141, SLC30A8, C9orf43, ZDHHC15, USP17L30, KRTAP3-1, PIH1D2, KIR2DL3, RASD1, ST6GALNAC5, TBC1D3, PTCHD1, CYP4F2, URGCP-MRPS24, RPTN, CNTNAP3B, GUCA2B, PVRIG, OR9Q2, CNGB1, M1AP, PTPRD, SYNE2, PPBP, SNTN, FOXG1, CASQ1, CRTAM, XCL1, OR8K5, TGFB2, TMIGD3, NDUFC2-KCTD14, ARSJ, P2RY12, KRT6A, CREB3L1, CALCA, HSPA2, IGFL2, FGD1, SPRR3, OR5D14, PTPN13, DSCAM, C6orf118, TRIM54, KCNH5, EFCAB3, TRAF1, TRPC3, FA2H, HOXC13, ODAPH, DCAF8L1, OR10Z1, STC1, MAGED4, TMPRSS4, OR13C3, SYT7, TNFRSF9, OR5M3, CLGN, UTS2, NPSR1, BCHE, PTGIS, GLB1L3, TFAP2A, TRIM43, TRPC4, TMT1A, HOMER1, OR52R1, ABCA1, KIF21A, SLC16A11, ATP6V0A4, PTCH1, NCR1, NLRP8, DGKK, TRIB3, ZFP42, TM4SF20, TIGIT, SLAMF1, PTPRG, MMP26, PDIA2, HOXB6, MAS1L, MBD3L2B, TTC24, CHP2, CSHL1, NPDC1, CFAP54, RBMY1A1, TCIM, ENAH, EGFR, CCDC158, ADORA2A, EVL, HOXA13, EFCAB6, GP1BB, PPIAL4E, RNF150, CRH, DNAJC12, BHLHE22, ANO1, CCNO, FBLN1, GABRR3, MAPT, LRRC3B, KCNA3, PLEKHG1, KCNE2, PDLIM4, RGS9, ANKRD18B, USP17L13, KRTAP29-1, GAGE12F, BCL2L15, MUC4, SERPINB5, TSPAN5, EPB42, RTN4RL2, ZIM2, ELOA2, JAKMIP1, ADCY6, HOXB9, NLGN4X, SCN4B, DUSP2, NR2F2, ST6GALNAC3, TRIM61, NLGN3, ARHGEF10, HS3ST3B1, SAMD3, NPIPB8, RBFOX1, SPATA31F1, PCDH12, OR2M7, OCA2, KRTAP3-3, OR4K14, FBXO44, SEPTIN5, ADGRL3, TSPAN13, S100A14, CYFIP2, GAGE13, OR7A10, HTR2C, FSTL5, SLC2A14, RTL4, SKAP1, RYR2, ILDR1, DEFB125, BDNF, AIPL1, OR2T3, AADACL2, PBX4, WIPF3, KIF14, OR2A12, TGFBR3, MYO18B, OR8U3, KRT71, SPAG11A, RHOXF2B, EGR1, TRIM49D1, NLRP9, MUC15, TRIM63, OR6K3, NEFM, CNTNAP3C, IFNA16, GP5, AP1M2, ALOX15B, CLEC4D, KLRC1, SNTG1, SHROOM4, EFNA1, U2AF1, VNN2, UGT2B10, PRAMEF25, ETS1, SCARA5, IL1RAPL2, ANO3, MYF6, OR4F29, XAGE2, SPATA31A3, S1PR5, SIGLEC11, GRIN2A, EPHA6, XCL2, OASL, SLC40A1, TBX21, RSPH14, TRIM49B, TP53TG3C, EPYC, LYVE1, MACROD1, TPSB2, FGF18, SPACA9, PDZRN3, EN2, C1orf21, SLC6A9, PANX3, FASLG, IL40, CYP4A11, PKIA, TTLL2, ANK2, WDR87, ST8SIA2, GPR171, IGLL5, OR9G1, CEACAM5, BAAT, CHRNA4, RUNX1T1, KIF5C, PRR20D, POM121L2, HEPACAM, CFAP77, PCDHGA2, POTEI, OR7A5, DNAJC6, CEACAM7, OSBPL1A, SEPTIN1, OR11A1, TLN2, MUC21, RBP2, SPMIP6, APOBEC3G, PCDHGB1, TMEM217, TP53TG3F, TRPV4, CEACAM4, LEMD1, ITGAD, ASPN, OLAH, OR4F15, CTSW, CD300LD, CGB2, KLRD1, GC, ANXA10, PTPRCAP, CST7, DNAJB1, TEX15, CABS1, ASS1, NEFL, ZFP62, USP17L29, TM4SF4, TAAR8, KLHL14, TRIM9, POTEC, SCN3A, SERPINA11, NTNG1, MNS1, IGF1, SPANXN2, RNF148, VAT1L, SLC1A7, SV2C, KIF24, TUT7, MAGEA2, ITGBL1, KCNV1, TTC16, LINGO2, SPATA31A7, ANO9, OR4D5, PRAMEF14, CDH1, IL32, SLC36A4, GZMM, SYTL2, RFPL4AL1, TP53TG3E, SLC25A4, DSC3, GSTA1, C17orf100, OR12D3, TAS2R38, PYHIN1, TCEAL2, LRRC30, FCRL3, KRT6B, S100G, TMEM63C, SLC5A1, KLK7, SLC36A3, NNMT, CXCL3, FNDC11, AQP3, NUTM2E, PKLR, RRAS2, FILIP1L, ITK, KLK12, SLC22A1, SIRPG, PRDM5, SCML4, OR2M5, DKK1, KIR3DL3, TMEM106C, NLRP13, KCNQ2, TMEM255A, UBE2NL, SH2D4A, ERICH2, SLC5A10, MST1R, SLC16A14, RETNLB, TNFRSF13B, ADAM30, FOXP2, TAF1L, PRAMEF20, ATP2C2, WNT3, TERB1, RGPD5, MMP1, APOBEC3H, HNRNPCL1, PTPN4, PLA2G2A, ELOVL4, F11, E2F1, DNAH14, HLA-DQA2, ANO2, CA4, PIF1, EXPH5, AOC1, LHFPL4, SLC29A2, ZAR1L, USP17L2, PLIN1, HCN4, CKMT1B, PCDHA5, ZNF280A, MOG, TREML1, CYP27C1, ZNF711, GGTLC3, RIPOR2, LY6G6D, IFITM1, CTTN, OR4K13, PLAAT3, KLHL32, KRTCAP3, SYNM, LAMA2, SLC25A23, HRNR, NPY1R, STAT4, CD163L1, G6PC1, LAMA4, STXBP5L, OPRM1, TNFRSF19, ARL13A, OR2A1, DDR2, PLG, OCIAD2, ATP6V1G3, OLFML2B, RAG2, PKHD1, ZNF683, PSG3, PPP1R10, YPEL1, APOL5, APOA1, OR6Y1, EPHA1, GPX2, SLC10A6, KCNE4, IZUMO2, CTLA4, GRM8, NOTO, ZDBF2, RFX6, RETN, FGGY, OR5K2, ITGA2, PHYHIPL, PDCD1, GABRG1, BICDL1, SMCO3, NELL2, NKAIN3, TMEM132B, SPRR1B, OR4F16, HOXB7, SLC6A7, CMYA5, AR, LRTM3, RBP3, APOA2, HEPH, RAB6C, ADAMTS2, C3, DEFA6, OR51A7, LIMD1, USP17L25, ABCD2, MTUS1, TRIM67, PLPPR4, CAMK4, PATL2, MYCN, COLEC10, LAMC3, ABLIM1, CCL22, REG3G, MALL, CD209, PPIAL4H, USP12, HCN1, USP17L24, AGTR2, SPPL3, CCKAR, OR9I1, NPIPA7, SHROOM3, SH3PXD2B, TBXA2R, FFAR4, NCKAP5, ZFHX4, HBA1, FUT3, MUCL3, GUCA2A, ICOS, NBPF11, DEFB121, EGFL6, MS4A8, OR2H2, REG4, SELENBP1, OR51E1, SLC35G4, FAM180A, SELENOP, MBD3L3, SDR42E1, FKBP10, GFPT2, KIAA1210, GH2, C7orf33, FAM133A, GRIA3, MARVELD2, OR1G1, KLRC4-KLRK1, ULBP2, DUSP4, CKMT1A, SCG5, GABRB2, NMUR2, F2, ADIRF, APOD, PTPRT, EDDM3B, LCK, GALNT13, OR5M1, RNASE1, GAGE2E, NPTXR, MUC5B, ITGB6, DTHD1, SLC35F4, ATP1A3, A2M, PGA4, SORT1, ACSM2A, AGBL3, MAOA, SYT10, OTC, RBM20, ENOX1, CREB3L3, FERMT2, ALDOB, ROBO2, SALL3, GTF2A1L, PDGFRA, GOLGA6D, RDM1, ABCG8, SLC9B2, TP53TG3, MAPKAPK2, CD3D, SERPINB3, BARX2, CDO1, CD96, GNAT3, SLFN14, FAT4, RXFP1, TNN, ACTRT3, EOMES, ERICH3
